Gene lists read by software from the paper's tables and supplementary files (Rummagene). Names were converted to human gene symbols, whatever the organism studied; row order is not kept.

Genes (19): NSD3, STAR, TACC1, BRF2, GOT1L1, BAG4, FGFR1, PLPP5, ZNF703, LETM2, EIF4EBP1, ADRB3, RAB11FIP1, DDHD2, PLPBP, ADGRA2, ASH2L, LSM1, ERLIN2
Column: jcm-09-03079.nxml--Official_Name; jcm-09-03079.nxml--Gene
Caption: a slight increase in the frequency of amplifications was observed compared with non-metastatic studies (**Table 8**)  Frequency of amplification of the 8p11.23 genes in metastatic breast cancer studies. The metastatic breast cancer project included three samples with deletions in all amplicon genes. Mutations were observed in zero to three cases in each amplicon gene. The INSERM metastatic breast cancer study included one to four patients with deletions and zero to three patients with mutations in genes of the ampliconTotalERLIN2ZNF703PLPBPADGRA2BRF2RAB11FIP1GOT1L1ADRB3EIF4EBP1ASH2LSTARLSM1BAG4DDHD2PLPP5NSD3LETM2FGFR1TACC1

Genes (18): DDHD2, ADGRA2, PLPP5, PLPBP, STAR, FGFR1, ZNF703, EIF4EBP1, NSD3, LETM2, BAG4, RAB11FIP1, BRF2, ASH2L, ERLIN2, GOT1L1, LSM1, TACC1
Column: jcm-09-03079.nxml--Ensembl_Number

Genes (10): LETM2, BRF2, LSM1, BAG4, STAR, PLPBP, FGFR1, NSD3, ADGRA2, ERLIN2
Column: jcm-09-03079.nxml--Alternative_Names

Genes (16): ADGRA2, EIF4EBP1, BAG4, RAB11FIP1, ASH2L, FGFR1, BRF2, DDHD2, LSM1, LETM2, PLPBP, ERLIN2, NSD3, ZNF703, ADRB3, PLPP5
Column: jcm-09-03079.nxml--8p11_23_Genes

Genes (15): EIF4EBP1, LSM1, PLPBP, ZNF703, RAB11FIP1, DDHD2, LETM2, ERLIN2, FGFR1, ADGRA2, BRF2, ASH2L, ADRB3, BAG4, NSD3
Column: jcm-09-03079.nxml--Genes_at_8p11_23

Genes (15): ADAM9, ZMAT4, KAT6A, SFRP1, POLB, RNF170, ADAM32, IKBKB, ANK1, DKK4, SLC20A2, VDAC3, ADAM2, GINS4, FNTA
Column: jcm-09-03079.nxml--Genes_at_8p11_21

Genes (18): ADRB3, BAG4, BRF2, ASH2L, PLPP5, LSM1, STAR, ERLIN2, FGFR1, ADGRA2, LETM2, PLPBP, GOT1L1, TACC1, NSD3, RAB11FIP1, EIF4EBP1, ZNF703
Column: jcm-09-03079.nxml--Unnamed_0

Paper: PMC7598661
